Paper: PMC12496189
Source: Rummagene, which extracts columns of genes from supplementary tables. Genes are given as human symbols even where the study used another organism, and not in the table's order.

Column: mmc4.xlsx-Table_S3-Table_S3_Top_100_marker_genes_of_major_cell_types
Genes (39): HLA-DRA CD22 HLA-DPA1 CD19 SPIB HLA-DMA CD37 CD74 HLA-DMB IRF8 SMIM14 CD52 JCHAIN ADAM28 VPREB3 HLA-DQB1 MS4A1 RALGPS2 RUBCNL TNFRSF13C CD83 HLA-DQA1 HLA-DPB1 LY9 SSR4 BANK1 MZB1 LAPTM5 POU2F2 DERL3 GNG7 HLA-DRB1 MEF2C CD79A HERPUD1 ST6GAL1 CD79B HLA-DRB5 FCER2

Column: mmc4.xlsx-Table_S3-Unnamed_1
Genes (49): CD40 HLA-DOB KLF2 CD55 PRKCB PRDM2 LY86 TMEM243 RPS23 RPL13A LYN HVCN1 BCAS4 PLCG2 NCF1 TAMALIN RPS11 FCMR ORAI2 LTB IRAG2 SWAP70 RPS5 SMAP2 FKBP11 CD69 RPL21 SEL1L3 TPD52 SYNGR2 KDM4B HLA-DQA2 NFKBID ARHGAP24 POU2AF1 FCRL5 BTK RAB30 BLK FCRLA UCP2 PAX5 EAF2 TNFRSF13B PHACTR1 SNX2 EEF1B2 EZR SEC11C

Column: mmc4.xlsx-Table_S3-Unnamed_2
Genes (49): EGFL7 INSR CRIP2 COL15A1 EMP1 MGP CLEC14A IFI27 HYAL2 CD93 COL4A1 CSF3 AQP1 PDLIM1 A2M CLU EPAS1 SPARCL1 VWF RGS16 PLVAP ICAM1 PECAM1 NHERF2 C2CD4B IGFBP7 CCN1 ARHGAP29 ENG PODXL GNG11 CCL2 RAMP2 ADAMTS9 SOX18 ACKR1 FLT1 CLDN5 NPDC1 ADGRL4 FKBP1A HSPG2 STC1 COL4A2 TM4SF1 RAMP3 TCF4 SELE SERPINE1

Column: mmc4.xlsx-Table_S3-Unnamed_3
Genes (50): RCAN1 TSC22D1 CD34 RAB13 MCAM STOM ANGPT2 RND1 CRIM1 ID1 ESAM DIPK2B ETS2 SLCO2A1 PRCP PCDH17 RNASE1 RHOB EDN1 HSPA1A EMCN APP NFIB CAVIN1 IGFBP4 SOCS3 CCN2 BCAM PLPP3 SPTBN1 NCOA7 LMO2 ADAMTS1 CNKSR3 CDH5 ACKR3 WWTR1 PALMD HES1 DLC1 VWA1 ITGA6 CD59 IFITM3 PNP CALCRL BMPR2 CAV1 VCAM1 CD9

Column: mmc4.xlsx-Table_S3-Unnamed_4
Genes (50): PLAT LCN2 ADIRF FABP5 AGR2 ECM1 TMPRSS11E ERO1A PERP TACSTD2 F3 S100A8 KRT5 KRT14 KRT6A ELF3 SPRR2E SLPI KRT13 TM4SF1 S100A7 LYPD2 LYNX1 WFDC2 SERINC2 PRSS22 S100A11 CSTB KRT16 S100P KRT18 SPRR1B KRT8 LY6D PSCA SFN KRT19 FXYD3 KRT17 LMO7 SPRR2A CSTA S100A9 SPRR2D ZG16B S100A14 S100A2 KRT6B KRT7 SPRR3

Column: mmc4.xlsx-Table_S3-Unnamed_5
Genes (50): RND3 PDZK1IP1 DUOXA2 SMIM22 STEAP4 SPINT2 RHCG CALML3 LAMB3 SPINT1 ATP1B1 CD24 CAV2 DHRS9 ITGB8 DSP FAM25A CLDN7 CAV1 LGALS3 TNFRSF12A SAA1 CD9 S100A12 SELENOP GSTP1 COXFA4L3 CLDN4 HEBP2 JUP HSPB1 MUC1 PPDPF MUC4 MT2A MUC21 S100A16 H1-2 CARHSP1 IFI27 SERPINB3 LAMC2 ANXA2 PITX1 GPRC5A KRT15 DSTN LY6K TMEM106B HMGA1

Column: mmc4.xlsx-Table_S3-Unnamed_6
Genes (50): SPARC IGFBP4 SFRP2 PCOLCE FN1 MYL9 TNFAIP6 COL5A2 C1S MMP11 COL4A1 C1R MMP1 TPM2 SERPINH1 AEBP1 SELENOM ACTA2 COL5A1 COL6A2 PRRX1 CTSK TAGLN TPM1 SOD3 THY1 TIMP1 BGN LGALS1 COL1A1 NNMT COL1A2 C11orf96 SERPINF1 SPON2 CTHRC1 RARRES2 IGFBP7 COL6A3 POSTN COL3A1 DCN MMP2 LUM CCN2 IFITM3 CPE COL6A1 MGP CALD1

Column: mmc4.xlsx-Table_S3-Unnamed_7
Genes (49): SERPING1 VCAN FSTL1 CAVIN1 COL12A1 CRISPLD2 MXRA8 PHLDA1 LGALS3BP PDGFRB MAP1B APOD PALLD COL4A2 CAVIN3 FBN1 CLEC11A HTRA1 SPARCL1 CEBPB TIMP2 LHFPL6 DIO2 INHBA TNC TWIST1 FBLN1 IGFBP2 LAPTM4A IGFBP5 CD63 ASPN CCDC80 ID4 ID3 CCN1 IGFBP3 COL18A1 ISLR PDLIM3 PRSS23 EGR1 FILIP1L RND3 GREM1 CNN3 COXFA4L2 RCN3 CALU

Column: mmc4.xlsx-Table_S3-Unnamed_8
Genes (50): SOD2 CTSB CTSZ PLAUR CTSS CCL3 MS4A7 CXCL8 CCL3L3 GLUL CCL4L2 EREG HLA-DQA1 CD14 AIF1 CD68 FCER1G HLA-DRB1 SPP1 IL1B LYZ C1QC NAMPT PSAP PTGS2 CCL20 C1QA CXCL3 FCGR2A BCL2A1 HLA-DPA1 CTSD COXFA4L3 HLA-DPB1 CCL4 HLA-DRA MS4A6A APOC1 S100A8 TYROBP G0S2 CTSL C1QB CST3 IL1RN FTL APOE OSM PPIF PLEK

Column: mmc4.xlsx-Table_S3-Unnamed_9
Genes (50): NFKBIA LST1 OLR1 FCGR3A C5AR1 CXCL16 AQP9 ALOX5AP NPC2 TYMP TGFBI LCP2 FCGRT ICAM1 NR4A3 MRC1 SERPINA1 LITAF MXD1 CXCL2 GPX1 RNASE1 HLA-DRB5 IER3 GRN VEGFA CPVL NINJ1 IGSF6 GPNMB SGK1 CD86 CXCL1 CD74 GPR183 FTH1 SPI1 ACP5 LGMN CD83 MNDA SAT1 CYBB FGL2 CAPG RETN HLA-DQB1 TXN SRGN TMEM176B

Column: mmc4.xlsx-Table_S3-Unnamed_10
Genes (48): STK17B ARL4C CLEC2D SPOCK2 PLAAT4 TUBA4A CD3D FYB1 SYTL3 IL7R SLA CD3E PDCD4 LCK CST7 DUSP4 IL32 PPP2R5C CD2 CXCR4 CCL5 GZMA TNFRSF4 TNFRSF18 ICOS GZMK CNOT6L BTG1 ZFP36L2 GZMM TIGIT SARAF SRSF7 CD7 GIMAP7 RGCC PTPRC DUSP2 FYN NKG7 LEPROTL1 CD3G CD247 NCOR2 HCST CD8A CREM BATF

Column: mmc4.xlsx-Table_S3-Unnamed_11
Genes (50): DDIT4 SH2D2A CD6 AKNA CD96 RUNX3 PTPN22 PBXIP1 RAC2 CD27 TRAT1 PIK3R1 CDC42SE2 RASGRP1 LTB APOBEC3G HLA-A LAT SAMSN1 GMFG RORA RPS29 CYTIP ARHGDIB FAM177A1 BCL11B IL2RB RPS27 ITM2A RPS15A AAK1 STAT4 YPEL5 RNF19A ANKRD12 RNF213 EVL ZNF331 CTLA4 CD52 TSC22D3 SKAP1 ACAP1 CORO1A GATA3 RGS1 EML4 IL2RG CD48 DDX24

Column: mmc7.xlsx-Table_S6-Unnamed_1
Genes (16): SERPINE1 VIM TGFBI EMP3 LAMA3 CDH13 LAMB3 MMP2 PDPN MMP10 TNC ITGA5 P4HA2 LAMC2 INHBA SNAI2

Column: mmc7.xlsx-Table_S6-Unnamed_2
Genes (14): TGFBI MDH2 PGAM1 LDHA PPIA ENO1 PKM TPI1 MET NT5E STMN1 TXN SOD1 CD44

Column: mmc7.xlsx-Table_S6-Unnamed_3
Genes (14): MT2A SERPINE1 MT1E CAV1 MYH9 TPI1 LDHA ANXA2 ENO1 SRPX TES SDC4 GAPDH TGFBI

Column: mmc7.xlsx-Table_S6-Unnamed_4
Genes (23): MMP10 TNC SNAI2 CSF1 ITGA5 TNF INHBA FGFR2 SORL1 TGFBI LAMC2 NRG1 EPHB2 LAMB3 EMP3 CDH13 LAMA3 P4HA2 PDPN MMP2 PVR VIM SERPINE1

Column: mmc7.xlsx-Table_S6-Unnamed_5
Genes (9): PRF1 CCL5 GNLY GZMA ENTPD1 KLRC1 CXCL13 SOX4 GZMB

Column: mmc7.xlsx-Table_S6-Unnamed_7
Genes (69): TMEM204 SLC22A17 FBLN5 PPP1R3E RASA3 TMEM45B TCEA3 LEF1 TXK PIK3IP1 MMP28 CSGALNACT1 KLF2 SLC8B1 TMEM63A CACNA1I ATM AK5 ACACB ZNF563 SH3YL1 EPHX2 ATG9B EVI2A EDAR ADD3 CYSLTR1 ZBTB18 ANKRD55 EVI2B GAL3ST4 PASK CLMB FCMR FHIT DPEP2 NUAK2 LETMD1 LDLRAP1 VIPR1 SERINC5 VSIG1 RASGRP2 SELL IL24 C14orf132 APBA2 SESN3 ADPRM GCNT4 PABPC3 SLC16A10 TTC28 MFGE8 GPR146 SULT1B1 TMEM143 C1orf162 HEMGN TCP11L2 ITGA6 PLCL1 PRAG1 GIMAP2 DBP HPCAL4 ACTN1 NOG BEX3

Column: mmc7.xlsx-Table_S6-Unnamed_8
Genes (6): PRF1 GZMM GZMB GZMA NKG7 GNLY

Column: mmc7.xlsx-Table_S6-Unnamed_9
Genes (8): GZMB FCRL6 PRF1 GZMA CX3CR1 GZMH NKG7 SLAMF7

Column: mmc7.xlsx-Table_S6-Unnamed_10
Genes (50): SUMO2 NKG7 TPI1 RAC2 HMGN2 ARPC1B CTSW CAP1 CAPZB ARPC4 RNASEK PSMB9 CLIC1 PSME2 CHCHD2 PSMB8 PRF1 APOBEC3G S100A4 APOBEC3C ATP5MC2 HLA-DRA LCK RHOA GZMB LSP1 PKM PPIB SUB1 CCL4 PPP1CA RAN ARPC3 LDHB UCP2 TAP1 PSMA7 MYL12B GZMA PARK7 HLA-DRB1 GABARAP IFI16 COTL1 HLA-DPB1 HLA-DPA1 HCST PLAAT4 SOD1 SRP14

Column: mmc7.xlsx-Table_S6-Unnamed_11
Genes (50): EDF1 TIGIT STAT1 GZMH LYST HINT1 CYBC1 CD27 COX7C FKBP1A GBP2 PRR13 ATP5MG ISG15 SLC25A5 IL2RB HLA-DRB5 ARL6IP5 UBE2L6 ARPC5 GBP5 LCP2 COPE CCL4L1 ATP5F1B PDCD1 GIMAP4 EIF3H GPI WDR1 ANXA6 HAVCR2 ANKRD10 NONO XRCC6 ATP5F1A MIF ACTR3 CTSD LY6E ANXA5 ARL6IP1 PSMB10 ITM2A HMGN1 HNRNPF PRDM1 OST4 PGAM1 EWSR1

Column: mmc7.xlsx-Table_S6-Unnamed_12
Genes (50): PSTPIP1 SSR4 PSMA5 ETNK1 RAB27A LAT KLRD1 COX8A EIF4H DENND2D SNRPB PSMB4 IRF9 PSMA2 PTPN6 ATP5MC3 BRK1 PTPN7 GSTP1 IFI6 DDOST MAP4K1 EID1 MOB1A CD164 IKZF3 SASH3 SH2D1A SHISA5 SIRPG GIMAP7 UBE2V1 CALM3 ANXA2 S100A11 BUB3 TNFRSF1B TRAF3IP3 IFNG MT2A C11orf58 MAT2B GMFG PSMB3 ELOB SH3KBP1 PSMB1 NDUFA13 SRP9 COX5A

Column: mmc7.xlsx-Table_S6-Unnamed_13
Genes (50): PYHIN1 HMGB2 PSMD8 CXCR6 RPN1 SIT1 CBX3 XRCC5 SPCS1 CD38 COX6C IDH2 TRMT112 CTSC ECH1 TUBB GNG5 CDK2AP2 ATP5F1C RBPJ PSMA3 PRDX1 ANP32E PSMA6 PRKAR1A TSPO SURF4 CCNDBP1 INPP4B SLAMF7 U2AF1 CCL3 CNOT9 ANAPC16 NDUFB8 EIF3C PRELID1 PSMA1 YWHAE CD63 M6PR CSNK2B COX6A1 UBXN1 CASP4 LASP1 ATP6V0E1 SNRPD2 CYRIB COX7A2

Column: mmc7.xlsx-Table_S6-Unnamed_15
Genes (7): CTLA4 HAVCR2 LAYN TIGIT EBI3 LAG3 ENTPD1

Column: mmc7.xlsx-Table_S6-Unnamed_17
Genes (70): PRDM1 TOX2 TFEB PLEKHG1 LRRC3 TNFRSF18 STING1 ETV6 ZC3H12D P2RY14 FOXP3 P2RX7 LRRC32 ARID5A MAF IRF5 HMMR KLHL5 TENT5C SNX10 MAPK11 HRH1 PLEKHG2 CCDC50 TIFA DUSP5 CD109 RTKN2 TNFRSF4 GPC1 STX1A IKZF4 MB21D2 CMTM6 SPPL2A ZC2HC1A SLC41A2 SOCS2 MAST4 GRAMD4 IZUMO4 ETV7 CREM RNF207 SMCO4 TNS4 BATF FAS NTRK2 WNT10A CTLA4 SGPP2 SPATA24 RAB11FIP1 SPATS2L RGS1 ACOT4 PLAT DDIT4 TYMP RHEBL1 GNG8 FRMD4B COL9A2 IRF4 GNA15 S1PR2 MYO1C MAP3K8 TTC7A

Column: mmc7.xlsx-Table_S6-Unnamed_18
Genes (22): CXCL9 CD40 CXCL11 IRF5 CD86 IL1B IL1A CD68 IL6 MARCO FCGR1A CXCL10 IRF1 IDO1 CD80 CCR7 CSF1R KYNU CCL5 TNF PTPRC CD14

Column: mmc7.xlsx-Table_S6-Unnamed_19
Genes (49): PDCD1LG2 IL1RN MMP9 VEGFD CLEC7A CD68 MRC1 TGFB3 MMP19 LYVE1 CCL18 TNFSF8 CTSD CCL22 VEGFB MMP14 MARCO WNT7B FASLG IL1R2 IL10 EGF CD274 TGFB2 CCL13 CCL4 ARG1 FCER2 CD200R1 CTSB VEGFC CD276 IRF4 IL4R CD14 TNFSF12 VTCN1 CCL24 CD163 CTSA CSF1R VEGFA MSR1 CCL20 FN1 ARG2 PTPRC CCL17 TGFB1

Column: mmc7.xlsx-Table_S6-Unnamed_20
Genes (37): CCL3 TNFAIP3 LAIR1 AIF1 GBP5 PSMB9 CLEC7A C1QC CD83 C1QA GBP4 PLTP TLR7 GIMAP6 CCL4 LILRB4 CD40 CCL8 FOLR2 LST1 VSIG4 GBP1 CD4 HCST HLA-DOA VAV1 SIGLEC1 CCL2 TCN2 FGD2 LAP3 STIM1 ITGB2 IRF8 FCN1 DOK2 C1QB
